Paper: PMC5037681
Gene lists read by software from the paper's tables and supplementary files (Rummagene). Names were converted to human gene symbols, whatever the organism studied; row order is not kept.

Column: ijms-17-01401.nxml--Protein_Name
Caption: for ALG-2-interacting proteins is one of first approaches to reveal physiological functions of ALG-2. **Table 1**  ALG-2-interacting proteins reported in mammals. This table presents a list of ALG-2-interacting proteins published. For convenience, UniProt IDs for human proteins are indicated. Underlined numeric characters of binding motifs indicate that a minimal sufficient binding capacity was confirmed by in vitro binding assays. Full protein names of interacting partners: ALIX, ALG-2-interacting protein X; ASK1, apoptosis signal-regulating kinase 1; CHERP; calcium homeostasis and endoplasmic reticulum protein; DAPK1, death-associated protein kinase 1; HD-PTP, His domain-containing protein tyrosine phosphatase; IST1, increased sodium tolerance-1; PATL1, protein associated with topoisomerase II (PAT)-like 1; PLSCR3, phospholipid scramblase 3; RBM22, RNA-binding motif protein 22; TSG101, tumor susceptibility gene 101; VEGFR2; vascular endothelial growth factor receptor 2; VPS, vacuolar protein sorting. Abbreviated names of employed methods: Y2H, yeast two-hybrid; IP, immunoprecipitation; PD, pulldown; FW, Far Western; SPR, surface plasmon resonance. PRR, Pro-rich regions; PEF, penta-EF-hand. Notes: nd, not determined; n/a, not applicableAIP1, PDCD6IPPTPN23-PLS3, Scr3AnxA11AnxA7, synexinCPNE4MCOLN1, TRPML1SHISA5APO-1, CD95FLK1, KDRRAF1MAP3K5ZC3H16Pat1bSCAF6PDCD6PEF1
Genes (16): CPNE4, RBM22, PEF1, PDCD6, IST1, PLSCR3, RAF1, DAPK1, PATL1, TSG101, PTPN23, CHERP, PDCD6IP, VPS37B, KDR, VPS37C

Column: ijms-17-01401.nxml--Alternative_Name
Genes (10): PTPN23, RBM22, MAP3K5, RAF1, PEF1, CPNE4, SHISA5, CHERP, PDCD6, PATL1
